Paper: PMC12054240
Gene lists read by software from the paper's tables and supplementary files (Rummagene). Names were converted to human gene symbols, whatever the organism studied; row order is not kept.

Column: 12884_2025_Article_7634.nxml-Table_4-Unnamed_0; 12884_2025_Article_7634.nxml-Table_5-Unnamed_0
Genes (8): CD40LG, DECR1, IKBKG, IL27, ITGB1BP2, SRC, STK4, THPO

Column: 12884_2025_7634_MOESM1_ESM.docx-0-Unnamed_0
Genes (66): ACE2, ADAMTS13, ADM, AGRP, AMBP, ANGPT1, BMP6, BOC, CA5A, CCL17, CCL3, CD4, CD84, CEACAM8, CTRC, CTSL, CXCL1, DCN, FABP2, FGF21, FGF23, GDF2, GLO1, HAO1, HAVCR1, HBEGF, IDUA, IL16, IL17D, IL18, IL36R, IL4R, IL6, KITLG, LEP, LPL, MARCO, MERTK, MMP12, MMP7, NPPB, OLR1, PAPPA, PARP1, PDCD1LG2, PRELP, PRSS27, PRSS8, PTX3, REN, SELPLG, SERPINA12, SOD2, SORT1, SPON2, TEK, TF, TGM2, THBS2, TNFRSF10A, TNFRSF10B, TNFRSF11A, TNFRSF13B, VEGFD, VSIG2, XCL1
